Gene lists read by software from the paper's tables and supplementary files (Rummagene). Names were converted to human gene symbols, whatever the organism studied; row order is not kept.

Genes (7): DCT, GAPDH, MITF, MYO5A, RAB27A, TYR, TYRP1
Column: mmc3.docx-0-Gene
Caption: Multimedia component 3

Paper: PMC10311048
